Source: Rummagene, which extracts columns of genes from supplementary tables. Genes are given as human symbols even where the study used another organism, and not in the table's order.

Genes (1406): A2M AAK1 ABCA1 ABCA6 ABCG1 ABI3 ABI3BP ACAP1 ACAP2 ACKR1 ACP2 ACP5 ACSM5 ADA ADA2 ADAM19 ADAMDEC1 ADAMTS15 ADAP2 ADCY7 ADGRA2 ADGRE2 ADGRG5 ADGRL4 ADORA3 ADPRH ADRB2 AGAP2 AGPAT4 AGTPBP1 AIF1 AKAP5 AKIRIN2 AKNA AKT3 ALDH16A1 ALK ALOX5 AMDHD2 AMPD3 ANK2 ANKDD1A ANKRD12 ANKRD13A ANKRD33B ANKRD44 ANXA2R ANXA6 AOAH AP1S2 APBB1 APBB1IP APH1B APLNR APOBEC3C APOBEC3F APOBEC3G APOBEC3H APOBR APOC1 APOE APOL3 APOL4 ARAP1 ARHGAP15 ARHGAP17 ARHGAP18 ARHGAP22 ARHGAP25 ARHGAP30 ARHGAP4 ARHGAP45 ARHGAP9 ARHGDIB ARHGEF1 ARHGEF6 ARID3A ARID3B ARID5A ARL11 ARL4C ARMH1 ARPC1B ARRB2 ARSB ARSG ART4 ASAP1 ASB2 ATG16L2 ATG4C ATG7 ATM ATP10D ATP2A3 ATP2B1 ATP6V0D2 ATP6V1B2 ATP8B2 ATP8B4 ATXN1 ATXN7L1 AXL B2M BACH1 BACH2 BANK1 BCAS4 BCL11B BCL2 BCL2A1 BEST1 BHLHE41 BIN2 BIRC7 BLK BLNK BMP2K BMP6 BNC2 BORCS6 BTG1 BTK BTLA BTN2A2 BTN3A1 BTN3A3 C11orf21 C16orf54 C16orf86 C19orf38 C1QA C1QB C1QC C1QTNF1 C1R C1S C1orf162 C1orf54 C3 C3AR1 C3orf70 C5orf58 C6orf120 C7 CALHM2 CAMK1 CAMK4 CARD16 CARD8 CARMIL2 CASP10 CASS4 CBFA2T3 CBL CBX6 CBX7 CCDC102B CCDC163 CCDC3 CCDC32 CCDC39 CCDC50 CCDC66 CCDC69 CCDC80 CCDC88A CCDC88B CCDC89 CCL19 CCL21 CCL22 CCL3 CCL4 CCL5 CCR1 CCR2 CCR4 CCR5 CCR7 CCR8 CCSAP CD101 CD14 CD163 CD163L1 CD180 CD19 CD1C CD1D CD2 CD200 CD200R1 CD209 CD22 CD226 CD244 CD247 CD27 CD28 CD300A CD300LF CD33 CD37 CD38 CD3D CD3E CD3G CD4 CD40 CD40LG CD44 CD48 CD5 CD52 CD53 CD6 CD69 CD7 CD72 CD74 CD79A CD79B CD80 CD83 CD84 CD86 CD8A CD8B CD96 CDC14A CDC42SE2 CDH23 CDH6 CDKN2B CDV3 CEACAM21 CELF2 CEP120 CEP128 CEP85L CEPT1 CERKL CETP CFP CHFR CHI3L2 CHIC2 CHIT1 CHMP7 CHRDL1 CHST11 CHST12 CHST7 CIBAR2 CIITA CLCA2 CLEC10A CLEC2D CLN3 CLN8 CLNK CMKLR1 CMTM7 CNOT6L CNPY4 CNRIP1 CNTRL COL14A1 COL6A5 COL6A6 COLQ CORO1A CORO7 COTL1 CPA3 CPNE5 CPXM1 CR1 CR2 CRLF3 CRTAM CRTC3 CSF1R CSF2RA CSF2RB CSGALNACT1 CSGALNACT2 CSK CST7 CSTA CTC1 CTLA4 CTSB CTSO CTSS CTSW CTSZ CXCL12 CXCL13 CXCL9 CXCR3 CXCR4 CXCR6 CXorf65 CYB561A3 CYB561D1 CYB5R4 CYBB CYBC1 CYGB CYLD CYP1B1 CYP27A1 CYP2U1 CYRIA CYSLTR2 CYTH1 CYTH4 CYTIP CYTL1 DAPP1 DCC DCN DCP2 DCSTAMP DDHD1 DDR2 DEF6 DEF8 DENND2D DENND3 DENND4A DENND5B DEPDC5 DERL3 DGKA DGKZ DHRS9 DIPK1A DLG2 DMXL1 DMXL2 DNAAF9 DNAH1 DNAJC24 DNAJC5B DNASE1L3 DNASE2B DOCK10 DOCK11 DOCK2 DOCK8 DOK1 DOK2 DOK3 DPEP2 DPT DRAM2 DSE DTHD1 DTX1 DUS2 DUSP2 DUSP22 EAF2 EBF1 EBI3 ECM2 ECSCR EDEM1 EGFL6 EGR2 EHD4 ELK3 ELL ELMO1 ELP4 EMILIN1 EMILIN2 EMP3 ENG ENPP2 ENTPD1 EOMES EPB41L2 EPS15 ERG ERMARD ERMN ERN1 ESR2 ETS1 EVI2A EVI2B EVL EXOG F2R FAM110D FAM124B FAM13B FAM43A FAM53B FAM78A FASLG FBLN2 FBXO10 FBXW7 FCER1G FCGR2B FCHO1 FCHSD2 FCMR FCRL1 FCRL2 FCRL3 FCRL5 FCRL6 FCRLA FDCSP FERMT3 FGD2 FGD3 FGF7 FGL2 FGR FHIP2A FIG4 FKBP11 FKBP15 FLACC1 FLI1 FLRT2 FLVCR2 FMNL1 FMNL3 FMO1 FMO3 FNBP1 FOLR2 FOXN2 FOXN3 FOXO1 FOXP3 FPR3 FRMD4A FRZB FTL FUCA1 FUOM FYB1 FYN GAB3 GAPT GAS7 GASK1A GATA3 GBGT1 GBP4 GBP5 GFI1 GFRA1 GFRA2 GHRL GIMAP1 GIMAP2 GIMAP4 GIMAP5 GIMAP6 GIMAP7 GIMAP8 GIT2 GJA4 GLI1 GLI2 GLIPR1 GLIPR2 GM2A GMFG GMIP GNA13 GNAI2 GNB4 GNG2 GNG7 GNGT2 GPNMB GPR137B GPR141 GPR155 GPR171 GPR174 GPR18 GPR183 GPR34 GPR65 GPR82 GPRASP1 GPRIN3 GPSM3 GRAP2 GRB2 GRK2 GRK6 GRN GSAP GUCY1A1 GYPC GZMA GZMH GZMK GZMM H4C9 HAAO HACD4 HAMP HAPLN3 HAVCR2 HCK HCLS1 HCST HDAC9 HDC HECA HELQ HERC1 HERC3 HERPUD1 HEXA HGF HHEX HIC1 HIVEP2 HK3 HLX HMCN1 HPS1 HPS5 HS3ST3B1 HSD11B1 HSH2D HSPBAP1 HTRA4 HVCN1 ICAM3 ICOS IFFO1 IFI27L2 IFI30 IFNLR1 IGF1 IGFBP7 IGLL5 IGSF6 IKZF1 IKZF3 IL10RA IL11RA IL12RB1 IL15 IL15RA IL16 IL17RA IL18BP IL18RAP IL21R IL24 IL2RA IL2RB IL2RG IL33 IL34 IL3RA IL5RA IL7R INKA1 INPP4A INPP5D INSL6 INSYN2B INTS6L IQSEC1 IRAG2 IRAK4 IRF1 IRF2 IRF4 IRF5 IRF8 ITGA4 ITGA8 ITGAE ITGAL ITGAM ITGAX ITGB2 ITGB7 ITIH3 ITK ITM2A ITPKB ITPR1 ITPRIPL1 JAK1 JAK2 JAK3 JAML JAZF1 JCHAIN JSRP1 KAT2B KBTBD8 KCNAB2 KCNE1 KCNIP2 KCNJ5 KCNMA1 KCNN3 KCTD12 KDM2B KDM4C KDM8 KIAA0040 KIAA0930 KIAA1755 KIF17 KIF19 KIF21B KLF12 KLF2 KLHL3 KLHL6 KLRB1 KLRC1 KLRD1 KLRG1 KMO KRT5 LACC1 LACTB LAIR1 LAMA2 LAPTM5 LAT2 LAX1 LAYN LBH LCK LCP1 LCP2 LDLRAD4 LEF1 LEPROTL1 LGI2 LHFPL2 LILRA1 LILRA2 LILRA6 LILRB1 LILRB2 LILRB3 LILRB4 LILRB5 LIMD2 LIMS1 LINS1 LIPA LITAF LIX1L LMO2 LNPEP LOXL3 LPAR5 LPAR6 LPXN LRCH3 LRP1 LRRC25 LRRC8C LRRK1 LSAMP LSP1 LST1 LTB LTBP2 LUM LXN LY75 LY86 LY9 LY96 LYL1 MAF MAFB MAL MALT1 MAN1A1 MAN1C1 MAN2B1 MANEA MAP3K1 MAP3K12 MAP3K14 MAP3K3 MAP3K4 MAP3K7CL MAP3K8 MAP4K1 MAP4K2 MAP7D3 MAPK11 MARCHF1 MARCHF8 MARCKS MAST3 MATK MAX MBD2 MBP MCC MCOLN1 MCOLN2 MCTP1 MCUB MDGA1 MDM4 ME2 MEF2C MEI1 MEOX1 MEOX2 MERTK METTL25 MFAP4 MFNG MFSD1 MGAT1 MGAT4A MGP MICAL1 MILR1 MINDY3 MKNK1 MLANA MMP19 MMP2 MMP25 MMP9 MMRN1 MNDA MOB3A MOB3C MORC3 MORN3 MOSPD2 MOXD1 MPEG1 MPP1 MRAS MRC1 MRTFA MS4A1 MS4A2 MS4A4A MS4A4E MS4A6A MS4A7 MSC MSL2 MSL3 MSR1 MTMR14 MTO1 MUSK MYCBP2 MYO1F MYO5A MYO9B MZB1 N4BP2L1 NAAA NABP1 NAGK NAIP NAP1L5 NATD1 NAV3 NCF1 NCF2 NCF4 NCKAP1L NCOA1 NCOA3 NCR1 NECAP2 NELL2 NEU3 NFAM1 NFATC1 NFATC2 NFATC3 NFKBID NGFR NGLY1 NIN NIPSNAP3B NKD2 NKG7 NLRC3 NLRC4 NLRC5 NLRP1 NLRP3 NMRK1 NMT2 NOD2 NPL NR1H3 NR2F1 NRIP2 NRROS NTAN1 NUDT18 NUGGC NXPE3 OLFML1 OPRL1 ORAI2 OSBPL11 OSBPL8 OSCAR OSTF1 OSTM1 OXNAD1 P2RX1 P2RX7 P2RY10 P2RY12 P2RY13 P2RY14 P2RY8 PALD1 PAMR1 PAOX PAPLN PARP11 PARP15 PARP8 PARVB PARVG PASK PATL2 PAX5 PBX3 PBX4 PCED1B PCF11 PCNX1 PCYOX1L PDCD1 PDCD1LG2 PDCD4 PDE3B PDE4B PDE6G PDE7A PDGFRA PDK1 PDZRN3 PECAM1 PHF21A PHF7 PHOSPHO1 PHTF2 PI4K2A PIEZO2 PIK3AP1 PIK3C3 PIK3CD PIK3CG PIK3IP1 PIK3R1 PIK3R5 PIK3R6 PIKFYVE PILRA PIM1 PIM2 PIP4K2A PKNOX2 PLA2G15 PLA2G2D PLA2G4C PLA2G5 PLA2G7 PLBD2 PLCB2 PLCG2 PLCL1 PLCL2 PLCXD2 PLD4 PLEK PLEKHA2 PLEKHM2 PLEKHO1 PLEKHO2 PLPPR4 PLVAP PLXDC2 PLXNC1 PMP22 PNMA1 PNRC1 PODN POGLUT1 POLD4 POU2AF1 POU2F2 POU6F1 PPM1F PPM1K PPM1M PPP1R16B PPP1R18 PPP1R9B PPP2R3C PPP2R5C PPP3CC PPWD1 PRAM1 PRCD PRCP PRDM1 PRDM6 PRDM8 PREX1 PRF1 PRKACB PRKCB PRKCH PRKCQ PRKD3 PRKX PRMT2 PRPF38B PRR5L PRSS36 PSAP PSMB10 PSTPIP1 PTAFR PTGDS PTGER4 PTGIR PTGIS PTK2B PTPN1 PTPN22 PTPN6 PTPN7 PTPRC PTPRJ PTPRO PXK PYHIN1 PZP QRSL1 QTMAN R3HCC1L RAB29 RAB30 RAB37 RAB39A RAB3IL1 RAB42 RAB8B RABEP1 RAC2 RAP1A RAP2A RAP2B RAPGEF1 RAPGEF6 RARB RASA3 RASAL3 RASGEF1B RASGRP1 RASGRP2 RASGRP3 RASGRP4 RASL12 RASSF1 RASSF2 RASSF4 RASSF5 RBL2 RBP5 RCBTB2 RCSD1 RELB RELT RENBP RESF1 RFLNB RFTN1 RFTN2 RGL4 RGS1 RGS10 RGS13 RGS18 RGS19 RHBDD1 RHBDF2 RHD RHOG RHOH RHOJ RIC1 RILPL2 RIN3 RINL RIPOR1 RIPOR2 RNASE6 RNASEH2B RNASEK RNASET2 RNF125 RNF166 RNGTT RORA RSPO3 RTN1 RTTN RUBCN RUBCNL RUNX1T1 RUNX3 S1PR2 S1PR4 SAMD14 SAMD3 SAMD9L SAMHD1 SARDH SASH3 SCIMP SCLT1 SCML4 SCN1A SEC14L1 SEC31B SEL1L SELL SELP SELPLG SEMA4D SENP7 SEPTIN1 SEPTIN4 SEPTIN6 SERPINB9 SERPINF1 SERPING1 SESN1 SETBP1 SETDB2 SETX SFMBT2 SGCA SGTB SH2B2 SH2B3 SH2D1A SH2D2A SH2D3C SH3BGRL SH3BP1 SH3BP2 SH3BP5 SH3KBP1 SHISAL2A SIDT1 SIGLEC1 SIGLEC10 SIGLEC6 SIGLEC7 SIGLEC8 SIGLEC9 SIPA1 SIRPA SIRPG SIT1 SKAP1 SLA SLA2 SLAMF1 SLAMF6 SLAMF7 SLAMF8 SLC12A6 SLC15A3 SLC16A6 SLC1A1 SLC1A3 SLC22A15 SLC23A1 SLC25A42 SLC25A53 SLC26A11 SLC28A3 SLC29A3 SLC2A6 SLC2A9 SLC35B4 SLC36A1 SLC37A2 SLC38A6 SLC6A16 SLC7A6 SLC7A7 SLC8A1 SLC9A9 SLCO2B1 SLFN11 SLFN12L SMAP2 SMARCA2 SMCHD1 SNAI3 SNAP23 SNN SNRK SNX10 SNX11 SNX2 SNX20 SNX29 SOCS1 SOD3 SORBS3 SOX18 SP100 SP110 SP140 SPCS3 SPI1 SPIB SPMIP4 SPN SRGAP2B SRGAP3 SRGN SSBP2 SSH2 SSPN ST3GAL2 ST6GAL1 ST8SIA1 STAB1 STAC3 STAG3 STAMBPL1 STAP1 STARD5 STAT4 STAT5A STAT5B STK10 STK17B STK4 STX11 STX2 STX7 SUFU SUN2 SUSD3 SUSD6 SVEP1 SWAP70 SYK SYNE3 SYT11 SYT15 TACR1 TAGAP TANGO2 TAP2 TAPBPL TAS1R3 TASL TATDN2 TBC1D1 TBC1D10C TBC1D22A TBC1D2B TBC1D4 TBC1D9 TBX21 TBXAS1 TCAF2 TCF4 TCF7 TCL1A TDO2 TDRD6 TDRD9 TECPR1 TENT2 TENT5C TESK2 TESPA1 TFEB TFEC TGFB1 TGFB3 THEMIS THEMIS2 TIE1 TIGIT TIMD4 TIMP2 TIPE1 TIPE2 TIPE3 TLE4 TLL1 TLN1 TLR1 TLR10 TLR4 TLR6 TLR7 TLR8 TM6SF1 TMC8 TMED8 TMEM106A TMEM119 TMEM131L TMEM138 TMEM140 TMEM154 TMEM156 TMEM229B TMEM255B TMEM266 TMEM273 TMEM52B TMEM86A TMT1A TNF TNFAIP3 TNFAIP8 TNFRSF13B TNFRSF13C TNFRSF14 TNFRSF17 TNFRSF1B TNFRSF4 TNFRSF9 TNFSF12 TNFSF13B TNFSF14 TNFSF8 TNS3 TOX2 TP53INP1 TPK1 TPP1 TPSAB1 TPSB2 TPSD1 TPST1 TRAF1 TRAF3 TRAF3IP3 TRAF5 TRAM2 TRANK1 TRAPPC10 TRAT1 TREM2 TRERF1 TRIM22 TRIM38 TRMO TRO TRPM2 TRPV2 TSC22D3 TSC22D4 TSHR TSHZ2 TSPAN32 TSPAN33 TTBK2 TTC14 TTC7A TTC7B TTL TUT7 TXK TXNDC15 TXNDC5 TXNIP TYROBP UAP1L1 UBA7 UBASH3A UBASH3B UBE2E2 UBE2J1 UCP2 UNC13D USF2 USP20 USP4 UVRAG VAMP1 VASH1 VAV1 VCAM1 VGLL3 VHL VIM VOPP1 VPREB3 VPS8 VSIR WAS WASHC2C WASHC4 WBP1L WDFY4 WDR37 WDR7 WDR81 WIPF1 WIPI1 XCL2 XCR1 XKR6 YPEL2 YPEL4 ZAP70 ZBED2 ZBP1 ZBTB1 ZBTB24 ZBTB25 ZBTB32 ZBTB40 ZBTB46 ZC3H10 ZC3H12D ZCCHC24 ZCWPW1 ZDHHC14 ZEB1 ZEB2 ZFP36L2 ZFYVE26 ZHX2 ZNF101 ZNF134 ZNF136 ZNF154 ZNF175 ZNF18 ZNF211 ZNF215 ZNF224 ZNF304 ZNF366 ZNF383 ZNF385A ZNF385D ZNF394 ZNF430 ZNF438 ZNF439 ZNF441 ZNF490 ZNF506 ZNF540 ZNF548 ZNF549 ZNF557 ZNF563 ZNF564 ZNF580 ZNF589 ZNF665 ZNF671 ZNF683 ZNF699 ZNF700 ZNF763 ZNF773 ZNF831 ZRSR2 ZYX
Column: 12276_2024_1320_MOESM2_ESM.xlsx-Table_S10-Unnamed_4

Genes (2167): A2M A4GALT ABCA1 ABCA10 ABCA6 ABCA8 ABCA9 ABCC9 ABCG2 ABHD5 ABHD6 ABI2 ABI3BP ABLIM1 ABLIM3 ABTB1 ACACB ACADL ACAP2 ACE ACER3 ACKR1 ACKR3 ACOT9 ACSL4 ACSM5 ACSM6 ACVR2A ACVRL1 ADAM10 ADAM17 ADAM22 ADAM33 ADAMTS1 ADAMTS15 ADAMTS17 ADAMTS4 ADAMTS5 ADAMTS8 ADAMTS9 ADAMTSL2 ADAMTSL3 ADAMTSL4 ADARB1 ADCY3 ADCY4 ADD1 ADGRA2 ADGRE1 ADGRE3 ADGRE5 ADGRG6 ADGRL2 ADGRL3 ADGRL4 ADH1B ADHFE1 ADIPOR2 ADPRH ADRA1A ADRB1 ADRB2 AFAP1L1 AFAP1L2 AFF1 AFG2A AGBL1 AGER AGFG1 AGO3 AGO4 AGPAT4 AGPS AGRP AGTPBP1 AGTR1 AHNAK AHR AIF1 AK7 AKAP13 AKAP6 AKAP8 AKR1E2 AKT3 ALDH1A3 ALDH3B1 ALKAL2 ALMS1 ALOX5 ALS2 AMOTL1 AMOTL2 AMY2B ANGPT1 ANGPT2 ANGPTL1 ANGPTL2 ANGPTL7 ANKAR ANKDD1A ANKRD12 ANKRD13C ANKRD29 ANKRD37 ANKS1A ANO1 ANO2 ANO6 ANOS1 ANTXR1 ANXA1 ANXA11 ANXA3 ANXA5 ANXA6 ANXA8 ANXA8L1 AOC3 AOX1 AP4E1 APBB1 APBB2 APC APCDD1 APH1B APLF APLNR APOBR APOL3 APOLD1 AQP4 AQP9 AQR ARAP2 ARAP3 ARC ARHGAP10 ARHGAP18 ARHGAP20 ARHGAP21 ARHGAP23 ARHGAP24 ARHGAP28 ARHGAP29 ARHGAP30 ARHGAP31 ARHGAP6 ARHGEF12 ARHGEF15 ARHGEF17 ARHGEF26 ARHGEF3 ARHGEF4 ARHGEF40 ARHGEF6 ARID5A ARL13B ARL5B ARL6 ARMC2 ARMC3 ARMC8 ARMCX1 ARPP19 ARRDC2 ARRDC4 ARSI ART4 ASAP1 ASAP2 ASB1 ASCC1 ASPA ASPN ATF3 ATL3 ATOH8 ATP10A ATP10D ATP1B2 ATP1B3 ATP2B4 ATXN1 ATXN3 ATXN7L1 AVPR1A AXL B3GALNT1 B3GNT2 B3GNT5 B9D2 BACE1 BACH1 BACH2 BAIAP2 BAZ2B BBS7 BCAP29 BCAR3 BCAS3 BCHE BCL2L2 BCL6 BCL6B BCLAF1 BCO2 BDKRB2 BEST1 BHLHE40 BICC1 BICD2 BIN3 BIRC2 BLTP1 BMP1 BMP5 BMP6 BMPR1A BMPR2 BNC2 BNIP2 BNIP3L BRD10 BTBD10 BTBD19 BTBD3 BTNL9 C11orf96 C14orf132 C15orf61 C1QTNF1 C1QTNF7 C1orf162 C1orf198 C1orf21 C1orf52 C22orf23 C2orf76 C3orf62 C4orf36 C5AR1 C7 C8orf58 C9orf72 CA4 CA5B CAB39L CABCOCO1 CACNA1C CACNG4 CALCOCO1 CALCRL CALD1 CALHM2 CALM1 CAMK2N1 CAMKK2 CAMP CAMSAP2 CARD6 CASKIN2 CASS4 CAT CAV1 CAV2 CAVIN1 CAVIN2 CAVIN3 CBL CBX7 CC2D2A CC2D2B CCBE1 CCDC102B CCDC141 CCDC146 CCDC181 CCDC3 CCDC50 CCDC68 CCDC74B CCDC8 CCDC82 CCDC88A CCDC9B CCL2 CCL21 CCL23 CCL3 CCM2L CCN1 CCN2 CCN5 CCNH CCNL1 CCNY CCR1 CCRL2 CCSER2 CD101 CD109 CD163L1 CD200 CD300C CD300E CD300LB CD300LG CD302 CD33 CD34 CD36 CD44 CD47 CD52 CD59 CD82 CD83 CD9 CD93 CD99 CDADC1 CDC27 CDC42EP2 CDH13 CDH23 CDH5 CDH6 CDK14 CDK15 CDK17 CDK6 CDKL1 CDKL5 CDKN1A CDKN1C CDKN2D CDO1 CEACAM19 CELF2 CEMIP2 CENPC CEP126 CEP162 CEP164 CEP170 CEP68 CEP85L CEPT1 CES1 CFAP161 CFAP210 CFAP45 CFAP61 CFAP69 CFAP73 CFAP90 CFAP96 CFD CFH CFL2 CFLAR CFP CGNL1 CH25H CHIC2 CHMP1B CHMP3 CHN1 CHRDL1 CHST14 CHSY1 CHURC1 CLASP2 CLCN4 CLDN1 CLDN5 CLEC10A CLEC12A CLEC14A CLEC1A CLEC3B CLEC4E CLIC3 CLIC4 CLIC5 CLIP4 CLK1 CLN8 CLOCK CLSTN2 CMKLR1 CMTM1 CMTM7 CNKSR2 CNPY4 CNRIP1 CNTLN CNTN4 CNTN6 CNTNAP1 COBL COL13A1 COL15A1 COL4A1 COL4A2 COL5A3 COL6A5 COL6A6 COLEC12 COPS2 COQ7 CORIN CORO1C CORO2B COX4I2 COX7A1 CPA3 CPED1 CPPED1 CPT1A CPT1C CPXM2 CRBN CREB1 CREB5 CREBRF CREM CRIM1 CRIP1 CRISPLD2 CRMP1 CRPPA CRTC3 CRY1 CRY2 CRYAB CRYBG3 CSDC2 CSDE1 CSF3 CSGALNACT1 CSGALNACT2 CSPG4 CSPP1 CSRNP1 CSRP1 CSRP2 CSTA CTDSP1 CTDSPL CTDSPL2 CTIF CTNNAL1 CTNND1 CTSO CTTNBP2NL CWF19L2 CX3CL1 CXCL12 CXCL2 CXCL3 CXCR1 CXCR2 CYB5R2 CYB5R3 CYBRD1 CYFIP1 CYGB CYP20A1 CYP26B1 CYP2U1 CYP4B1 CYRIA CYTH1 CYTL1 CYYR1 DAAM1 DAAM2 DAB2IP DACH1 DACT3 DAPK2 DCC DCDC2B DCHS1 DCLK2 DCN DCSTAMP DCTN1 DCTN6 DCUN1D3 DDA1 DDR2 DDX47 DDX5 DDX60L DENND2A DENND2C DENND3 DENND4A DENND4C DENND5A DENND6A DEPP1 DGKG DGKH DHRS12 DIAPH2 DIP2C DIPK2A DIPK2B DIXDC1 DKK2 DKK3 DLC1 DLL1 DLL4 DMD DNAAF9 DNAI4 DNAJB14 DNAJB4 DNAJC13 DNAJC18 DNAJC24 DNAJC27 DNAL1 DNASE1L3 DNASE2B DNM3 DNTTIP2 DOCK11 DOCK4 DOCK5 DOCK6 DOCK9 DOK2 DOK6 DOP1A DORIP1 DPEP2 DPP8 DPT DPYSL2 DR1 DRC1 DSE DST DTNA DTWD1 DUOX1 DUSP1 DUSP11 DUSP18 DUSP19 DUSP3 DYNC1I2 DYNC2H1 DYNC2LI1 DYNLT5 DYSF DZIP1 EBF1 ECM2 ECRG4 ECSCR EDN1 EDNRA EDNRB EEIG2 EEPD1 EFCC1 EFEMP1 EFEMP2 EFNB2 EFR3B EGFL6 EGFL7 EGR1 EGR2 EGR3 EHBP1 EHD1 EHD2 EHD4 EID1 EIF1 EIF2AK2 EIF4A1 EIF5A2 ELAPOR2 ELF2 ELK3 ELMO1 ELN EMCN EMILIN2 EML1 EMP1 EMP2 EMP3 ENG ENPEP ENPP2 ENTPD1 ENTREP1 EOGT EPAS1 EPB41L2 EPB41L3 EPHA2 EPHA4 EPN2 EPS15 ERCC6L2 ERG ERMAP ESAM ETS1 ETS2 ETV3 EVA1C EVC EVI5 EXOC1 EXOC3L1 EXOC6 EXOC6B EXTL2 EXTL3 EYA3 EYA4 EZH1 EZR F2R F2RL2 F2RL3 F8 FABP4 FAM107A FAM110B FAM110D FAM120B FAM124A FAM124B FAM13C FAM162B FAM167A FAM167B FAM180A FAM204A FAM219B FAM227B FAM228B FAM229B FAM241A FAM43A FAM47E FAM76A FAR2 FAT3 FAT4 FBLN1 FBLN2 FBLN5 FBN1 FBXL12 FBXL2 FBXL3 FBXL5 FBXL7 FBXO25 FBXO3 FBXO36 FBXO7 FCGR3B FCN1 FEM1B FER FERMT2 FEZ1 FEZ2 FFAR4 FGD4 FGD5 FGF2 FGF7 FGFBP2 FGFR4 FGL2 FGR FHL1 FHL5 FIBIN FIG4 FIGN FILIP1L FKBP1A FKBP7 FKBP9 FLACC1 FLI1 FLRT2 FLRT3 FLT1 FLT4 FLVCR2 FMNL3 FMO2 FMO3 FMOD FOS FOSB FOSL2 FOXF1 FOXF2 FOXN3 FOXO1 FOXO3 FOXP1 FPR1 FPR2 FRAS1 FRMD3 FRMD4A FRMD4B FRY FRYL FSTL1 FSTL3 FTO FXYD6 FYN FYRD1 FZD4 GAB1 GAB2 GAB3 GABARAPL1 GADD45B GALC GALNT13 GALNT15 GALNT16 GALNT18 GALNT5 GARNL3 GARRE1 GAS1 GAS2L1 GAS6 GAS7 GASK1A GATA2 GATA6 GBP4 GDF10 GFOD1 GFRA1 GFRA2 GHR GIMAP1 GIMAP4 GIMAP5 GIMAP6 GIMAP7 GIMAP8 GINM1 GIPC3 GJA4 GJA5 GJB5 GJC1 GJC2 GLI2 GLI3 GLIPR2 GLUD1 GMFB GMFG GNA13 GNAI2 GNAI3 GNAQ GNB4 GNG11 GNG2 GNRH1 GPATCH11 GPC3 GPD1 GPIHBP1 GPM6A GPM6B GPR146 GPR161 GPR162 GPR17 GPR4 GPRASP1 GPRASP2 GPRC5A GPRC5D GPSM1 GPX3 GRAMD2A GRIA1 GRK5 GSK3B GSTM5 GTF2B GTF2IRD2 GUCY1A1 GUCY1A2 GYPC H3-3B H6PD HACD1 HACD4 HACE1 HAS2 HAUS2 HBEGF HBP1 HBS1L HCAR2 HCK HDAC7 HDC HDGFL3 HEATR5B HECA HECW2 HEG1 HERC1 HERC3 HES1 HEY1 HEY2 HEYL HGF HIC1 HIGD1B HIPK1 HIPK3 HIVEP2 HLX HMBOX1 HMCN1 HMG20A HMGCLL1 HNRNPDL HOXA5 HP1BP3 HPGDS HPS5 HRH1 HS2ST1 HSPA12B HSPA2 HSPB6 HSPB7 HSPBAP1 HSPG2 HYAL2 IBA57 ICA1L ICAM2 ICE2 ID1 ID2 ID3 ID4 IER2 IFNGR1 IFNK IFRD1 IFT38 IFT57 IFT70A IFTAP IGF1R IGF2 IGFBP4 IGFBP7 IGSF10 IL11RA IL18R1 IL1R1 IL1RAP IL20RA IL33 IL34 IL3RA IL4R IL5RA IL6 ILK ING3 INKA1 INKA2 INMT INO80 INPP1 INPP4B INPP5A INTU IQCN IQGAP1 IQSEC1 IRAG1 IRAK1BP1 IRS1 ITGA1 ITGA5 ITGA8 ITGAM ITGB1 ITGB1BP1 ITGB5 ITGB8 ITIH3 ITIH5 ITLN2 ITM2A ITM2B ITPKB ITPRID2 ITPRIP ITPRIPL2 ITSN1 JAG1 JAK1 JAK2 JAM2 JAM3 JAML JCAD JDP2 JHY JMJD1C JOSD1 JUN JUNB JUND KANK2 KANK3 KANK4 KANSL1L KAT6B KATNAL1 KAZN KCNAB1 KCNC4 KCNE1 KCNK3 KCNS3 KCNT2 KCTD10 KCTD12 KCTD9 KDR KDSR KIAA0040 KIAA0586 KIAA1328 KIAA1671 KIDINS220 KIF13A KIF13B KIF17 KIF1B KIF1C KIF26A KIF7 KIN KIRREL1 KL KLF10 KLF11 KLF12 KLF13 KLF2 KLF4 KLF6 KLF7 KLF8 KLF9 KLHDC1 KLRD1 KLRF1 KNDC1 KPNA5 KRT19 KRT23 KRT4 KYAT3 LAMA2 LAMA3 LAMA4 LAMB1 LAMB2 LAMC3 LARP6 LATS1 LATS2 LAYN LBH LCA5 LCAT LDB2 LDLR LDLRAD3 LDLRAD4 LEPR LEPROT LEPROTL1 LGALSL LGI3 LGI4 LHFPL6 LHX6 LIF LIFR LILRA1 LILRA5 LILRA6 LILRB2 LILRB3 LILRB5 LIMCH1 LIMK2 LIMS1 LIMS2 LIN7A LITAF LMBRD1 LMCD1 LMNA LMO2 LMO7 LMTK1 LNP1 LONRF1 LONRF3 LPAR6 LPCAT2 LPL LRCH1 LRP2BP LRRC3 LRRC32 LRRC49 LRRC57 LRRC8A LRRC8C LRRFIP1 LRRFIP2 LRRN3 LSAMP LTBP1 LTBP2 LTBP4 LUZP1 LYNX1 LYSMD4 LYVE1 LZTFL1 LZTS1 MACF1 MAF MAFF MAGI1 MAL MALT1 MAMDC2 MAML2 MAML3 MAN1A1 MAOB MAP2 MAP3K12 MAP3K20 MAP3K3 MAP3K4 MAP3K5 MAP3K6 MAP3K7CL MAP3K8 MAP4 MAP4K2 MAP4K3 MAP4K4 MAP4K5 MAP7D3 MAPDA MAPK1 MAPK11 MAPK1IP1L MAPKBP1 MAPRE2 MARCHF2 MARCHF7 MARCHF8 MARCO MARVELD1 MASP1 MASP2 MATK MATN3 MB21D2 MBNL2 MBOAT2 MBP MCAM MCC MCEMP1 MCL1 MCPH1 MCTP1 MECP2 MEF2A MEF2C MEFV MEIS1 MEIS2 MEIS3 MEOX2 METRNL METTL14 METTL24 MFAP3 MFAP4 MFGE8 MFNG MFSD6 MGAT3 MGLL MGP MIB1 MICA MICOS10 MICU3 MIDEAS MIGA1 MINDY2 MINDY3 MINDY4 MITF MLH3 MME MMP19 MMP2 MMRN1 MMRN2 MNDA MOB2 MOB3B MOB3C MOCS1 MORC3 MORF4L1 MOSMO MOXD1 MPDZ MPEG1 MPP3 MPRIP MRAS MRC1 MRC2 MRGPRF MRTFA MS4A14 MS4A15 MS4A2 MS4A7 MSR1 MSRB3 MT1A MT1M MT1X MTARC2 MTMR10 MTMR2 MTMR6 MTMR9 MTR MTURN MXI1 MXRA7 MXRA8 MYADM MYCT1 MYH10 MYH9 MYL1 MYLK MYO1B MYO1C MYO1E MYO5A MYO9A MYOCD MYOM2 MYZAP N4BP1 N4BP2L1 N4BP3 NAALAD2 NAALADL1 NAB1 NABP1 NAF1 NAP1L5 NAV3 NBAS NBEAL1 NBL1 NCAM2 NCF2 NCKAP5 NCKAP5L NCOA1 NDEL1 NDN NDNF NDRG2 NDRG4 NDST1 NEBL NECAB1 NEDD4 NEDD4L NEDD9 NEGR1 NEK1 NEK7 NES NEXN NFAM1 NFASC NFATC1 NFE2L2 NFIA NFIL3 NFKBIA NHERF2 NHSL2 NID1 NIN NIPSNAP3A NIPSNAP3B NKD1 NKD2 NKX3-1 NLRC4 NLRP3 NME7 NMRK1 NMT2 NOSTRIN NOTCH4 NOVA2 NPHP1 NPHP3 NPNT NPR2 NPR3 NR2F1 NR2F2 NR3C2 NR4A1 NR4A2 NR4A3 NR5A2 NRN1 NRP1 NRP2 NSMCE3 NSRP1 NT5DC1 NTAN1 NTNG1 NTRK2 NTRK3 NUAK1 NXPH3 ODAD2 OGFRL1 OGN OLFML1 OLFML2A OLR1 OPN1SW OSBPL11 OSBPL6 OSBPL8 OSCAR OSGIN2 OSR1 OTUD1 P2RY1 P2RY14 P3H2 PABIR1 PAFAH1B1 PAFAH1B2 PALD1 PALLD PALM PALMD PALS1 PAMR1 PAPSS1 PAPSS2 PARD3B PARVA PARVB PBX1 PCDH12 PCDH17 PCDH18 PCDH9 PCDHB12 PCDHB15 PCDHGA2 PCDHGB7 PCDHGC3 PCF11 PCMTD1 PCNX1 PCNX4 PCYOX1 PDE1C PDE2A PDE3B PDE4B PDE5A PDE7B PDE8B PDGFB PDGFC PDGFD PDGFRA PDGFRB PDK4 PDLIM1 PDLIM2 PDLIM3 PDPN PDZD2 PDZD4 PDZRN3 PEAK1 PEAR1 PECAM1 PEDS1 PELI1 PELI2 PENK PER1 PGAP1 PGBD1 PGM2 PGR PHACTR1 PHACTR2 PHEX PHLDB1 PHLDB2 PHOSPHO1 PHYHIP PI16 PIAS1 PICALM PID1 PIEZO2 PIGK PIK3C2A PIK3C3 PIK3CA PIK3IP1 PIK3R1 PIK3R5 PILRA PIM1 PINK1 PIP4K2A PIP4K2B PKD2 PKHD1L1 PKIG PKN1 PKN2 PKNOX2 PKP4 PLA2G5 PLAC9 PLAGL1 PLCB4 PLCE1 PLCL1 PLCL2 PLEKHA1 PLEKHA2 PLEKHG1 PLEKHH2 PLEKHM3 PLEKHO2 PLK2 PLK3 PLLP PLPP3 PLPPR4 PLSCR4 PLXDC2 PLXNA4 PMP22 PNPLA6 PNPLA8 PNRC1 PODN PODXL POFUT3 POFUT4 POGLUT3 POLI POLR2M POU6F1 PPARG PPFIBP1 PPIG PPIL4 PPIL6 PPM1D PPM1F PPM1L PPM1M PPP1CB PPP1R12C PPP1R14A PPP1R14C PPP1R15A PPP1R15B PPP2CB PPP2R5B PPP3CA PPP3CC PPP4R1 PPT2 PRAG1 PRCD PRCP PRDM11 PRDM5 PRDM6 PRELP PREX1 PREX2 PRG4 PRICKLE1 PRICKLE2 PRKCE PRKCH PRKG1 PRKG2 PRKN PRMT2 PRMT9 PRNP PROS1 PRR16 PRR29 PRR5L PRRG1 PRRG3 PRSS23 PRX PRXL2C PSD3 PSPN PTAFR PTEN PTGER2 PTGER4 PTGIR PTGIS PTH1R PTPDC1 PTPN12 PTPN14 PTPN21 PTPN4 PTPN9 PTPRB PTPRD PTPRG PTPRM PTX3 PXDC1 PXDN QKI QTMAN RAB11A RAB11FIP5 RAB12 RAB23 RAB28 RAB31 RAB8B RABGAP1 RADIL RAI2 RALA RALB RALGDS RAMP2 RAMP3 RANBP2 RANBP3L RAP1A RAP2A RAPGEF2 RAPGEF4 RAPGEF5 RARA RARB RARRES2 RARS2 RASA2 RASA3 RASAL2 RASGEF1B RASGRP3 RASGRP4 RASIP1 RASL12 RASSF2 RB1 RB1CC1 RBFOX2 RBM17 RBM43 RBMS1 RBMS2 RBMS3 RBMXL1 RBP2 RC3H1 RCAN1 RCBTB2 RDX RECK REEP1 RELL1 RERG REV3L RFLNB RFTN2 RFX2 RGCC RGL1 RGS18 RGS2 RGS22 RGS5 RGS9 RHOB RHOBTB1 RHOJ RHOQ RILPL2 RIN2 RIN3 RIPOR1 RIPOR3 RMDN3 RND3 RNF11 RNF111 RNF122 RNF125 RNF13 RNF144B RNF146 RNF149 RNF152 RNF168 RNF217 ROBO2 ROBO3 ROBO4 ROCK1 ROCK2 ROR1 RORA RP1 RPGR RPS6KA2 RRAD RRAS RSBN1 RSPH3 RSPH4A RSPO3 RSU1 RTKN2 RTN2 RUFY2 RUNDC3B RUNX1T1 RUSC2 RWDD1 RXFP1 RYR2 S1PR1 S1PR2 SAMD14 SAMD4A SAMD8 SAMD9 SAMHD1 SAR1A SARAF SASH1 SAV1 SAXO4 SBDS SBF2 SBSPON SCAF8 SCARA3 SCARA5 SCARF2 SCEL SCGB1A1 SCHIP1 SCN1A SCN4B SCN7A SCUBE1 SDC2 SDCBP SDCCAG8 SEC14L1 SEC22A SEC22C SECISBP2L SELE SELP SELPLG SEMA3D SEMA3G SEMA5A SEMA6A SEMA6B SEMA6D SENP6 SENP8 SEPTIN10 SEPTIN11 SEPTIN4 SEPTIN7 SERINC1 SERINC3 SERPINB8 SERPINF1 SERPING1 SESN1 SESTD1 SETBP1 SETD3 SFTPC SFXN3 SGCA SGCB SGCD SGCE SGIP1 SGK1 SGK3 SGMS2 SGTB SH2B3 SH2D3C SH3BGRL SH3BP2 SH3BP5 SH3D19 SH3GLB1 SH3RF3 SHANK3 SHF SHOC2 SHROOM4 SIGLEC6 SIK2 SIK3 SIRPA SIRPB1 SKAP2 SKI SLA SLC11A1 SLC12A4 SLC12A6 SLC16A6 SLC19A1 SLC19A2 SLC1A1 SLC24A1 SLC24A3 SLC25A24 SLC25A25 SLC2A10 SLC2A3 SLC2A9 SLC35A1 SLC35B4 SLC38A2 SLC39A8 SLC44A2 SLC49A4 SLC51B SLC5A4 SLC5A9 SLC66A3 SLC9B2 SLCO3A1 SLFN11 SLIT2 SLIT3 SLK SMAD2 SMAD4 SMAD7 SMAD9 SMARCA2 SMARCA5 SMARCE1 SMIM10 SMIM7 SMN2 SMTNL2 SMURF1 SNAI1 SNAI2 SNAP23 SNCA SNRK SNTB2 SNX1 SNX14 SNX25 SNX29 SNX33 SOBP SOCS2 SOCS3 SOCS5 SOD3 SORBS1 SORBS3 SORT1 SOS2 SOSTDC1 SOWAHC SOX13 SOX17 SOX18 SOX5 SOX7 SP100 SPAAR SPACA6 SPARCL1 SPATA1 SPATA6 SPDYA SPECC1 SPECC1L SPG11 SPIN1 SPN SPON1 SPOPL SPRED1 SPRY1 SPRYD7 SPTAN1 SPTBN1 SRGAP2 SRGAP2B SRGAP2C SRGN SRPX SRRD SRSF4 SRSF5 SSBP2 SSH1 SSH2 SSPN ST6GALNAC2 ST6GALNAC3 ST6GALNAC5 ST6GALNAC6 ST7L ST8SIA6 STAC STAM STARD13 STARD8 STARD9 STAT5B STK10 STK17B STOM STON1 STON2 STPG1 STRN STX11 STX12 STX2 STX7 STX8 STXBP3 STXBP6 SUGT1 SULT1C4 SUMF1 SUN2 SUSD6 SVEP1 SWAP70 SYDE1 SYNC SYNE1 SYNE3 SYNJ2BP SYNPO SYT11 SYTL4 TACC1 TACR1 TACSTD2 TAL1 TAMALIN TANC1 TARS3 TBC1D1 TBC1D19 TBC1D2B TBC1D4 TBC1D5 TBC1D9 TBCEL TBX2 TBX3 TBX4 TBX5 TBXA2R TCAF1 TCEAL7 TCF12 TCF21 TCF4 TCF7L1 TCP11L2 TDRD3 TEAD1 TEAD4 TEK TENT5B TESK2 TET2 TFRC TGFB1I1 TGFB2 TGFBR2 TGFBR3 TGM1 THBD THBS1 THEMIS2 THRA THRB THSD1 THSD4 TIAM1 TIE1 TIMP2 TIMP3 TINAGL1 TINCR TIPARP TIPE1 TIPE3 TJP1 TK2 TLCD5 TLE4 TLL1 TLN1 TLR4 TLR8 TM6SF1 TMC7 TMCC3 TMEM119 TMEM127 TMEM139 TMEM140 TMEM200B TMEM204 TMEM220 TMEM237 TMEM242 TMEM255B TMEM273 TMEM43 TMEM47 TMEM71 TMEM74B TMEM88 TMOD1 TMOD2 TMOD3 TMT1A TMTC1 TMX3 TNFAIP1 TNFAIP3 TNFRSF10D TNFSF12 TNFSF13 TNNC1 TNRC6B TNS1 TNS2 TNS3 TNXB TOM1L2 TOPORS TOX2 TP53BP1 TP53INP2 TPK1 TPM4 TPPP TPRG1 TPSB2 TPST2 TRAF6 TRAK2 TREH TREM1 TRIB1 TRIB2 TRIM29 TRIM35 TRIM44 TRIOBP TRIP10 TRIP4 TRMO TRMT9B TRPC1 TRPC6 TRPV2 TSC22D1 TSC22D3 TSHZ3 TSLIG2 TSPAN14 TSPAN18 TSPAN2 TSPAN7 TSPAN9 TSPYL4 TTBK2 TTC23 TTC28 TTC7A TTC7B TTL TTLL1 TTLL7 TTN TUB TUBA1A TUBA4B TUBB6 TWIST2 TWSG1 TXK TXNDC16 TXNIP UACA UBASH3B UBE2E2 UBE3A UBR1 UBXN2A UFSP2 ULK2 UNC13D UNC5B UNC5C UPK3B USHBP1 USP2 USP25 USP33 USP47 USP53 USP54 USP8 UST UTRN UVRAG VAMP3 VAMP4 VAPA VASH1 VAT1 VCL VEGFC VEGFD VEPH1 VGLL3 VIM VPS37B VPS39 VSIG4 VSIR VSTM4 VTI1B VWA3A VWA5A VWF WARS2 WASF2 WASHC2A WBP1L WBP4 WDFY3 WDR11 WDR19 WDR35 WDR47 WFDC1 WFS1 WNT2 WNT2B WNT7A WNT9A WRN WSCD1 WTIP WWC2 WWTR1 XPA XPC YBX3 YPEL1 YPEL4 YTHDC1 ZBTB14 ZBTB16 ZBTB20 ZBTB34 ZBTB4 ZBTB44 ZBTB46 ZBTB47 ZBTB8A ZC2HC1C ZC3H12C ZC3H13 ZCCHC2 ZCCHC24 ZDBF2 ZDHHC14 ZDHHC2 ZEB1 ZEB2 ZFAND5 ZFP36 ZFP36L2 ZFPM2 ZFYVE9 ZHX2 ZHX3 ZMYND10 ZMYND11 ZNF10 ZNF106 ZNF112 ZNF136 ZNF160 ZNF175 ZNF18 ZNF180 ZNF181 ZNF185 ZNF189 ZNF197 ZNF227 ZNF25 ZNF264 ZNF266 ZNF280D ZNF287 ZNF304 ZNF331 ZNF333 ZNF334 ZNF347 ZNF35 ZNF358 ZNF366 ZNF382 ZNF385D ZNF394 ZNF410 ZNF418 ZNF423 ZNF426 ZNF436 ZNF438 ZNF440 ZNF442 ZNF460 ZNF471 ZNF487 ZNF501 ZNF512 ZNF521 ZNF532 ZNF548 ZNF555 ZNF558 ZNF559 ZNF582 ZNF592 ZNF596 ZNF597 ZNF624 ZNF644 ZNF655 ZNF660 ZNF662 ZNF677 ZNF697 ZNF699 ZNF791 ZNF792 ZNF805 ZNF836 ZRANB1 ZSCAN18 ZSCAN5A ZYX
Column: 12276_2024_1320_MOESM2_ESM.xlsx-Table_S10-Unnamed_7

Genes (264): ABCC4 ABO ADCY9 ADGRV1 AHCYL2 ALDH5A1 ALG1 ANKRD65 APLP2 ARHGEF12 ARSD ASAH2B ATL2 ATP11A B3GNT8 BCL9 BTBD9 BTRC C16orf89 C1orf210 C1orf56 C2orf68 CADPS2 CAMK2D CANT1 CAPN1 CCDC149 CCNJL CD46 CDH1 CDK2AP2 CDKL2 CDS1 CELSR1 CERS2 CERS4 CHID1 CNKSR1 CNOT12 COG7 CRB3 CSTPP1 CTNNBIP1 CXXC4 CYB561 CYB5R1 CYFIP2 DCTN4 DDR1 DHX32 DNAJB2 DNAJC4 DPP4 EDA2R EHF ELMO3 EMC10 ENDOD1 ENTPD3 EPS8L2 ERBB3 ERCC6 ESRP2 ETV4 EVPL EXPH5 FAAH FAM174B FAM8A1 FICD FIZ1 FMO5 FOXA2 GBF1 GCAT GEMIN8 GLYR1 GNA14 GOLPH3L GOLT1A GORASP2 GPRC5C GRHL2 GSE1 GSPT1 HOOK1 IDE IQANK1 IRX2 IRX5 ITPR3 IVD KAT7 KBTBD4 KBTBD7 KLHDC2 KLHDC9 KMT5B KRTCAP3 LANCL3 LARGE2 LDB1 LGALS3BP LNX2 LONP2 LONRF2 LRAT LRBA LRRC20 LRRC41 MACO1 MAPK13 MARF1 MBIP MCUR1 MED13 MED9 MMP15 MOAP1 MORN4 MPP7 MPZL2 MRPS26 MSTO1 MTUS1 MVK MVP MYO1D NAA60 NAPSA NBEAL1 NEXMIF NKX2-1 NTHL1 NUDT16L1 OAZ3 OSBP PAK6 PARN PARP16 PBXIP1 PC PDIK1L PDP2 PDS5A PEBP1 PEX11B PEX13 PHKB PHKG2 PIGM PIP5KL1 PITPNM3 PLEKHA3 PLEKHM1 PLXNA2 PNMA8A POLR2C PREPL PRKAB1 PRKRA PRRG2 PRSS16 PRSS8 RAB17 RAB3D RAB40C RABIF RANBP9 RAP1GAP RASSF7 RBM47 RGMB RHBDL1 RIT1 RMDN2 ROGDI RORC RPS6KA3 RSPRY1 RTN4RL2 RUSF1 SCAMP4 SCNN1B SCRN3 SEC24C SELENBP1 SENP8 SETD6 SFTA2 SFTPB SGPP2 SH3YL1 SIAE SIRT3 SIRT4 SIX5 SLC22A23 SLC22A31 SLC25A16 SLC25A23 SLC2A11 SLC34A2 SLC41A1 SLC48A1 SLC60A1 SMIM14 SNX19 SNX30 SPAG9 SPATA20 SRP68 STX6 STXBP1 SULT1A1 SULT1A2 SUOX TADA2B TAPT1 TCEA3 TDRP TFAP4 THNSL2 TM7SF2 TM9SF1 TMC4 TMEM125 TMEM134 TMEM150A TMEM254 TMEM41B TMEM63B TMEM87A TMEM98 TMPRSS13 TOM1L1 TOX3 TRIM2 TRIM27 TRIM68 TSTD1 UBR3 UBTD1 USP43 YAP1 YIPF3 ZBTB3 ZBTB7B ZDHHC16 ZDHHC21 ZDHHC9 ZFHX3 ZKSCAN3 ZNF213 ZNF319 ZNF324B ZNF444 ZNF48 ZNF629 ZNF74 ZNF750 ZNF764 ZNF768 ZNF774
Column: 12276_2024_1320_MOESM2_ESM.xlsx-Table_S10-Unnamed_10

Paper: PMC11446976 (part 4 of 4)
